Gene lists read by software from the paper's tables and supplementary files (Rummagene). Names were converted to human gene symbols, whatever the organism studied; row order is not kept.

Genes (5): ADGRE5, CD83, RHOB, RPS4Y1, SSR2
Column: fonc-14-1443346.nxml-Table_3-Transcript

Paper: PMC11499243
